Paper: PMC9251333
Gene lists read by software from the paper's tables and supplementary files (Rummagene). Names were converted to human gene symbols, whatever the organism studied; row order is not kept.

Column: fphar-13-929853.nxml--Function
Genes (10): COA6, SLC25A3, COX11, SLC31A2, SCO1, CCS, ATP7A, COX17, ATP7B, SCO2
